Paper: PMC8507685
Source: Rummagene, which extracts columns of genes from supplementary tables. Genes are given as human symbols even where the study used another organism, and not in the table's order.

Column: ijerph-18-09984.nxml--Unnamed_0
Caption: **Table 8**  CVI criteria weights based on individual comparison matrices, and the group criteria weights. (S1 to S9 indicate experts participating in the AHP exercise)ExpertsS10S11S12S13S14S15S16S17S18S19S20S21S22S23S24S25Group 2
Genes (11): RPS25, RPS19, RPS20, RPS24, RPS16, RPS15, RPS23, RPS13, RPS18, RPS21, RPS17
